Paper: PMC5137163 (part 2 of 4)
Gene lists read by software from the paper's tables and supplementary files (Rummagene). Names were converted to human gene symbols, whatever the organism studied; row order is not kept.

Column: srep37637-s6.xls-F3sH3s-GeneSymbol
Caption: Supplementary Dataset 1
Genes (1055): A1CF, AARSD1, ABCA3, ABCA4, ABCA8, ABCA9, ABHD8, ABI3, ABO, ABTB3, ACCS, ACE2, ACHE, ACKR3, ACLY, ACOX2, ACP3, ACSBG1, ACSM4, ACTA1, ACTC1, ADAM11, ADAMTS18, ADAP1, ADCY3, ADD3, ADGRF4, ADGRG2, ADGRG7, ADGRL4, ADM, ADM5, ADORA1, ADRB3, AFAP1L2, AGA, AHR, AJM1, AKAP4, AKR1C1, AKR1D1, AKTIP, ALDH2, ALPK3, ALX1, AMHR2, AMIGO1, AMIGO2, AMIGO3, AMN, AMPD3, ANGPT2, ANGPTL6, ANKMY2, ANKRD13B, ANKRD29, ANO5, ANOS1, ANPEP, ANXA8L1, APLNR, APOA1, APOA2, APOA4, APOB, APOBEC3G, APOL6, AQP10, AREG, ARHGAP40, ARHGDIB, ARHGEF3, ARHGEF9, ARID3A, ARL4D, ARMCX2, ARMCX5, ARRDC1, ARSI, ARSL, ART4, ART5, ARTN, AS3MT, ASGR2, ASPHD2, ASPM, ASTN1, ATF3, ATG9B, ATP13A2, ATP2B1, ATP2B4, ATP6V0D2, ATP6V0E2, ATPAF2, AUTS2, BAALC, BAMBI, BASP1, BBLN, BCAR3, BCL3, BID, BIRC3, BLVRA, BMAL2, BMP2, BMPER, BNC1, BOP1, BRI3BP, BTG2, BTK, C11orf96, C17orf107, C1GALT1C1, C1QL1, C1QTNF6, C2orf72, C5orf63, C7, C8orf44-SGK3, CA2, CABYR, CACNA2D3, CACNB4, CADPS2, CALCA, CALCR, CALCRL, CALN1, CAMK2G, CAMKK1, CAND2, CAVIN2, CC2D1A, CCDC106, CCDC112, CCDC134, CCDC141, CCDC163, CCDC178, CCDC68, CCDC81, CCKBR, CCN4, CCNYL1, CCZ1, CD177, CD200, CD248, CD300E, CD320, CD34, CD93, CDC42EP4, CDC6, CDH12, CDH5, CDKN2A, CDKN2B, CDX1, CDX2, CEP131, CEP170B, CEP85L, CER1, CES1, CH25H, CHD5, CHMP2B, CHRD, CHST1, CHST6, CIMIP2B, CIRSR, CKM, CLCN4, CLDN11, CLDN5, CLEC14A, CLIC4, CLN3, CLVS2, CMKLR1, CNIH3, CNR1, CNST, CNTFR, CNTNAP4, COL15A1, COL18A1, COL21A1, COL28A1, COL7A1, COL9A1, COLEC10, COLEC11, COLEC12, CORO2A, CORO7-PAM16, CPA1, CPNE1, CPT1C, CRABP1, CRB2, CRCP, CREB3L1, CREB3L3, CREBRF, CRHBP, CRISPLD2, CRLS1, CROCC, CRYBB2, CSF1, CSF3R, CSMD3, CSNK1G2, CSPG5, CST1, CST2, CTHRC1, CTSE, CTSH, CTU2, CUBN, CUX2, CXCR4, CYB5D1, CYFIP2, CYGB, CYP1A1, CYP26A1, CYP27A1, CYSLTR2, DACH1, DDIT3, DDX19A, DEFA6, DEPP1, DES, DGKB, DHDDS, DHRS9, DIMT1, DIO3, DIPK2B, DISP1, DLEC1, DLK1, DLK2, DLL4, DMTN, DNAH2, DNAH8, DNAJC15, DNAJC22, DNASE1L3, DOK4, DOK5, DOP1A, DOP1B, DPEP3, DPF1, DPP6, DPT, DPYSL2, DRAM1, DRAP1, DSC2, DSCAM, DSE, DUSP10, DYNLT5, E2F1, ECE1, ECH1, ECRG4, ECSCR, EDA2R, EFHD2, EFNB1, EGF, EGFLAM, EHD3, EHD4, EIF4E3, EIF5AL1, ELAVL2, ELF1, ELFN1, ELMO1, ELOVL2, ELOVL4, ELOVL5, EMB, EMCN, EMILIN3, ENC1, ENDOD1, ENOSF1, ENTPD3, EOMES, EPAS1, EPB41L4A, EPB41L5, EPOP, EPSTI1, ERC2, ERICH5, ERP27, ESAM, ESCO2, ETV2, ETV4, EVI5L, EVX1, EXOC3L4, EXPH5, F2, F2RL3, F3, F8A3, FABP4, FABP7, FADS3, FAM111B, FAM124B, FAM131A, FAM131B, FAM163A, FAM167A, FAM20C, FAM222A, FAM241B, FAM89A, FANCE, FAT2, FAXC, FBLN2, FBXL18, FBXO25, FBXW2, FDFT1, FERMT3, FES, FGA, FGB, FGF17, FGG, FMO5, FNDC4, FOLR1, FOXA1, FOXA2, FOXF1, FOXF2, FOXL1, FOXN3, FOXO6, FOXQ1, FREM1, FRMD4B, FRMPD2, FRY, FRZB, FSHR, FUT8, GABARAPL1, GABRB2, GAD1, GADD45A, GALNT13, GATA2, GATA3, GATA4, GATA5, GATA6, GBP3, GBP4, GCNT4, GDE1, GDF15, GDPD1, GFUS, GIMAP4, GIMAP8, GJA4, GJA5, GJB1, GLB1L2, GLIPR1L1, GLP2R, GMDS, GMPR, GNAZ, GNB5, GNL3L, GPBAR1, GPC4, GPD1L, GPHN, GPR153, GPR20, GPR4, GPR55, GPR83, GPRC5C, GPSM3, GRAMD2B, GRAP2, GREB1L, GRIK2, GRIN2B, GSC, GSDMD, GSTA1, GSTA2, GSTM5, GSTO1, GSTT2, GUCY1B1, GYPB, H4C12, HABP2, HAND1, HAPLN1, HAS1, HAS2, HAUS8, HBE1, HCK, HECW1, HECW2, HEG1, HES6, HEY2, HEYL, HFM1, HHEX, HHIP, HIBCH, HLA-DQB1, HMOX2, HMSD, HNF1B, HNF4A, HNMT, HOMER1, HOMER2, HOXA1, HOXB1, HOXB2, HOXB3, HOXB4, HOXB5, HOXB6, HOXB7, HOXB8, HOXB9, HOXC8, HPGD, HPSE, HPX, HRH2, HS3ST4, HS3ST5, HS6ST1, HSPA2, HSPB7, HTR1E, HTR2B, HTRA3, ICAM2, IFI16, IFI6, IFITM2, IFRD2, IGDCC3, IGF2, IGFBP6, IHH, IL18R1, IL27RA, IL2RB, IL3RA, IL6ST, IL9R, INPP5J, IP6K3, ITGA9, ITPRID1, JTB, JUNB, KCNAB1, KCNE3, KCNF1, KCNG1, KCNH5, KCNIP4, KCNJ16, KCNJ6, KCNQ3, KCP, KDR, KEL, KHDC1, KIAA1549L, KIF1C, KIF3C, KLHDC8B, KLHL26, KLHL41, KLHL6, KRT18, KRT19, KRT8, LCN1, LCN15, LEF1, LENG9, LGALS3, LHX1, LIFR, LIPG, LIPH, LIX1, LMBR1L, LMNB2, LMTK1, LPAR6, LRFN4, LRMDA, LRP1B, LRP2, LRRC32, LRRK2, LRRN4, LRRTM3, LRSAM1, LTB, LUM, LUZP2, LYL1, MAFB, MAFK, MAGEB17, MAGI2, MAML3, MANSC1, MAOB, MAP3K1, MAP3K5, MAST4, MB21D2, MCF2L, MDK, ME2, MEGF10, MEIS2, MEIS3, MEP1A, MERTK, MET, MGST2, MICU1, MICU2, MIXL1, MLC1, MLKL, MMP9, MMRN1, MMRN2, MNAT1, MNX1, MOBP, MPDU1, MPHOSPH8, MPP1, MRPL14, MRPL17, MS4A4A, MS4A6A, MSX1, MSX2, MTARC2, MTMR1, MTMR8, MTSS1, MTTP, MTUS1, MUC16, MUC19, MXRA8, MYCT1, MYL3, MYL4, MYL7, MYLK, MYLK3, MYO19, MYO3B, MYO6, MYRF, NAAA, NAALAD2, NALCN, NANOGP8, NAT14, NBPF3, NCLN, NCOR2, NDRG4, NEB, NEDD4L, NELL2, NGFR, NHS, NHSL2, NIPAL2, NKX2-3, NKX2-5, NKX2-6, NLRC3, NLRC5, NLRP2, NNAT, NOCT, NOS3, NOSTRIN, NOTCH4, NOTUM, NPBWR1, NPC1L1, NPFFR2, NPIPA3, NPIPA8, NPIPB3, NPIPB6, NPNT, NPPB, NPPC, NPTX2, NRCAM, NRG2, NRG3, NRP1, NTF4, NTM, NTRK1, NTS, NXPE3, NYX, OCIAD2, ODAM, OGG1, OIT3, OLFM2, OPN1SW, OSBPL10, OSBPL1A, OSBPL6, OXCT1, OXGR1, P2RY6, P3H2, PABPC1L, PABPC5, PALM3, PAX2, PCDH12, PCDH17, PCDHA6, PCDHA7, PCDHGB5, PCDHGB7, PCSK1N, PDCD4, PDE3A, PDGFRA, PDGFRB, PDK1, PDP1, PDXDC1, PDXK, PDZK1, PDZRN3, PEAR1, PECAM1, PGM2L1, PGM5, PHLDA1, PHLPP2, PICK1, PIK3CG, PIP4K2C, PIR, PITPNM2, PITX1, PITX2, PKIB, PLA2G3, PLA2G5, PLAC1, PLAGL1, PLAT, PLCXD3, PLD1, PLD5, PLEKHF2, PLEKHG4B, PLIN2, PLPP1, PLPP4, PLPPR5, PLSCR5, PLVAP, PNRC1, PODXL2, POLR2J2, POLR2J3, POMGNT2, POTEI, PPP1R13L, PPP1R3C, PRAP1, PRCD, PRCP, PRDM16, PRDM6, PRELID3A, PRKAG2, PRKCA, PRKCH, PROSER2, PRR29, PRR9, PRRG3, PRRG4, PRRT4, PRSS1, PRTG, PSG9, PSMD5, PTH1R, PTP4A3, PTPN3, PTPRB, PYCR1, QSOX1, RABAC1, RADIL, RAMP2, RASA4, RASA4B, RASD1, RASSF10, RASSF5, RASSF6, RAVER2, RBM20, RBM43, RCSD1, RDH11, REN, RFPL2, RGN, RGS1, RGS13, RHOU, RHPN1, RIMS2, RIN1, RLN2, RMDN3, RNASE1, RNF144B, RNF166, RNF182, RNF41, ROBO4, ROR2, RORB, RRAGD, RSPO3, RSPO4, RTEL1, RTL1, RTL9, RTN4R, S100A13, S100A16, SAMD1, SAMD3, SAMSN1, SATB2, SBK1, SCARB1, SCN9A, SCPEP1, SEL1L3, SELE, SELENOP, SEMA3E, SEMA4D, SEMA6D, SERHL2, SERINC3, SERPINA1, SERTM1, SERTM2, SH3BGRL2, SH3GLB2, SH3RF2, SH3TC1, SHE, SHISA2, SHISA9, SHISAL1, SHOX2, SHROOM1, SIK1, SIX3, SIX6, SKAP1, SLC16A13, SLC19A2, SLC1A2, SLC1A7, SLC22A3, SLC24A3, SLC27A3, SLC29A2, SLC2A14, SLC35F2, SLC36A1, SLC39A2, SLC39A5, SLC40A1, SLC45A1, SLC46A3, SLC47A1, SLC5A9, SLC6A19, SLC7A11, SLC7A7, SLCO2A1, SLCO4A1, SLITRK2, SLN, SMAD6, SMN2, SMOC1, SMTNL2, SNAI1, SNAPC1, SNCG, SNED1, SNTB1, SOAT2, SOCS3, SOX17, SOX18, SOX7, SP5, SP6, SPATA9, SPATC1L, SPDL1, SPHKAP, SPOCD1, SPON1, SPON2, SPRED2, SRARP, SRC, SRI, SST, ST3GAL6, ST6GALNAC2, ST8SIA4, ST8SIA5, STAB1, STAC, STIMATE, STK26, STRA6, STUM, STX4, STXBP1, SUCNR1, SURF6, SUSD2, SVEP1, SWT1, SYN2, SYNDIG1, SYT13, SYTL5, TAL1, TAPBP, TBC1D1, TBC1D3, TBC1D3C, TBC1D3E, TBC1D3L, TBC1D8B, TBCK, TBX20, TBX3, TBXT, TCEAL3, TCF21, TCF3, TCTN2, TDO2, TDRD6, TECRL, TENT5A, TF, TFF1, TFPI, TFPI2, TGFB1, TGM2, THAP8, THBD, THNSL2, THRB, THSD1, TIE1, TIGD6, TK1, TLE2, TMC6, TMC7, TMCC2, TMCC3, TMEM114, TMEM130, TMEM141, TMEM144, TMEM164, TMEM18, TMEM229A, TMEM229B, TMEM63B, TMEM74B, TMEM88, TMEM97, TMOD1, TNFAIP3, TNFRSF10A, TNFRSF10C, TNFRSF11B, TNFRSF12A, TNFRSF1B, TNFSF4, TOMM40L, TOX, TPPP3, TRABD2B, TRAF1, TRAPPC1, TRIM17, TRIM22, TRIM46, TRIM55, TRIM66, TRIP13, TRIP6, TRPC5, TRPV2, TRPV3, TSLIG3A, TSPAN11, TSPAN18, TTC21A, TTC29, TTC39B, TTC9, TTN, TUBB3, TWF2, TXNIP, UACA, UCHL1, UCP2, UGT2B11, UGT2B7, UNC13C, UNC5B, UNC5C, UNC93A, UPK3BL1, URAD, USH1C, USP2, USP43, USP46, USP48, UXS1, VAMP5, VCL, VEGFC, VEGFD, VGF, VLDLR, VMO1, VPS13A, VPS13D, VRK2, VSX2, VTN, VWCE, VWF, WDR76, WDR86, WNT3A, WNT6, WNT8A, WNT9B, WT1, WWC2, XIRP1, XYLT2, ZAP70, ZBTB16, ZBTB38, ZBTB6, ZBTB8B, ZDHHC13, ZEB2, ZMAT4, ZMIZ2, ZMYM5, ZMYND19, ZNF117, ZNF124, ZNF132, ZNF205, ZNF266, ZNF367, ZNF385B, ZNF445, ZNF469, ZNF516, ZNF557, ZNF562, ZNF611, ZNF625, ZNF630, ZP3

Column: srep37637-s6.xls-A3A2-GeneSymbol
Caption: Supplementary Dataset 1
Genes (898): A2M, AARD, ABCA1, ABCA7, ABCC3, ABCC6, ABTB2, ACAN, ACKR4, ACP5, ACSS3, ACTA2, ACTC1, ACTG2, ACVR2A, ADAMTS12, ADAMTS16, ADAMTS3, ADAMTS5, ADAMTS7, ADAMTS8, ADAMTSL1, ADCY1, ADCY5, ADGRD1, ADGRG6, ADH1B, ADIRF, ADM, ADORA2A, ADRA1B, ADRA2A, AEBP1, AFF3, AGT, AIF1L, AK4, AKAP6, AKAP7, AKR1C2, ALDH1A3, ALS2CL, ALX1, ALX3, ALX4, AMACR, AMIGO3, AMY2B, ANGPT1, ANGPTL7, ANK1, ANKRD6, ANLN, ANO3, ANO4, ANOS1, ANPEP, APBB1IP, APCDD1, APOB, APOD, APOE, APOL1, APOL4, AQP1, AQP9, ARHGAP26, ARHGAP6, ARHGDIB, ARHGEF28, ARL4C, ARNT2, ASPA, ASTN1, ATF3, ATP1A2, ATP1B1, ATP6V1G2, ATP8B4, BAALC, BACE2, BAIAP2, BATF2, BCL7A, BDNF, BEX4, BGN, BHLHE22, BHLHE40, BMP2, BMP2K, BMP4, BORA, BRIP1, BSCL2, BTN3A2, BUB1B, C10orf105, C11orf87, C11orf96, C1QTNF1, C1orf115, C1orf198, C3orf80, C4A, CA11, CA13, CACNA1A, CACNG7, CADPS2, CALHM5, CAMK1D, CASP10, CAVIN2, CBS, CCDC102B, CCDC180, CCDC40, CCDC69, CCDC85A, CCN4, CD34, CD36, CD40, CD68, CD79B, CDC6, CDC7, CDH18, CDH2, CDH6, CDK1, CDYL2, CEMIP, CENPA, CERS4, CES1, CFB, CGREF1, CH25H, CHI3L1, CHRM2, CHRNA7, CHST11, CHST15, CILP, CILP2, CLEC11A, CLEC14A, CLEC2B, CLEC3B, CLIC6, CLSTN2, CLU, CLUL1, CMKLR1, CMKLR2, CNKSR2, CNN1, CNTN1, COBLL1, COL13A1, COL14A1, COL15A1, COL18A1, COL26A1, COL4A5, COL6A6, COMP, CPA4, CPNE1, CPNE8, CPT1C, CRACD, CREB5, CSDC2, CSF3R, CSRNP3, CTAGE4, CTAGE8, CTSC, CTSH, CTSS, CTSZ, CTXN1, CX3CL1, CXCL14, CYBA, CYP1B1, CYP24A1, CYS1, CYYR1, DACH1, DAPK1, DCBLD1, DCLK2, DDIT4L, DEF6, DENND2A, DEPDC1, DES, DHRS7C, DIAPH3, DKK1, DLGAP5, DLK1, DLK2, DLL4, DOK5, DPM3, DSP, DUSP15, DUSP4, DUSP6, DYNLT3, DYSF, EBF2, EBF3, EBF4, EDN1, EDNRB, EEF1A2, EFEMP1, EFHD1, EFNB2, EGFL6, EGFL7, EGLN3, EGR2, EGR3, EIF3CL, ELFN1, ELFN2, EMB, EMILIN3, EMX2, ENC1, ENPP2, EPAS1, EPDR1, EPHA4, EPHA5, EPHB2, EPHB6, ERAP2, ERCC6L, EREG, ERFE, ERICH5, ESCO2, ESR1, ETV1, EXO1, EXTL1, F2RL2, FAAH, FABP5, FAM131B, FAM167A, FAM43A, FANCA, FANCI, FAR2, FBN2, FBP1, FERMT3, FGD4, FGF1, FGF13, FGF18, FGF5, FGF7, FIGN, FILIP1, FILIP1L, FKBP5, FLG, FLT1, FMN2, FMNL1, FMNL2, FMO1, FMO4, FOSB, FOXC1, FOXF1, FOXL2, FOXL2NB, FRAS1, FRMD3, FST, FUCA1, FXYD5, FXYD6, GABBR2, GABRA5, GAL, GALNT12, GALNT15, GALNT17, GALNT3, GALNT6, GAP43, GAS7, GATD3, GBGT1, GBP4, GCH1, GCNT4, GCOM1, GDF10, GDNF, GEM, GET4, GFOD1, GFRA1, GINS4, GJD3, GLCCI1, GLDN, GLIS1, GLP2R, GNAO1, GNAZ, GNG7, GPAT2, GPC3, GPC4, GPR17, GPR68, GPRC5C, GPX3, GPX7, GREM2, GRID1, GRIP1, GRIP2, GSTM1, GSTM5, GSTT2B, GTSE1, GULP1, H2AC19, HAND2, HAPLN3, HAS3, HDAC9, HEPH, HGF, HHEX, HIF3A, HIRIP3, HJURP, HLA-A, HLA-B, HLA-DPB1, HNMT, HORMAD1, HOXA13, HOXC10, HOXC11, HOXC6, HPSE2, HSD17B6, HSPA2, HSPB2, HSPB3, HSPB7, HTRA1, HYDIN, ICAM5, ID1, ID4, IDUA, IFIT3, IFITM1, IFITM10, IGF2, IGF2BP3, IGFBP2, IGFBP3, IGFBP6, IGSF10, IL15RA, IL16, IL17RB, IL1B, IL32, IL7, IL7R, INHBB, INKA2, INO80B, INPP4B, IRX1, IRX2, ISG20, ISL2, ISLR, ISM1, ITGA11, ITGA6, ITGA9, ITGB3, ITGB4, JCHAIN, JMJD7, JUP, KBTBD11, KCNA4, KCND3, KCNH5, KCNJ12, KCNJ2, KCNMA1, KCNMB2, KCNMB4, KCNN2, KEL, KHK, KIAA0040, KIAA1549L, KIAA1671, KIAA1755, KIF26A, KIF5A, KIRREL3, KIT, KLF12, KLF2, KLHL3, KRT18, KRT19, KRT34, KRT8, KRT80, KRT81, KRTAP1-5, L1CAM, LAMA4, LAMC3, LBH, LCLAT1, LCTL, LDB3, LDLRAD4, LEPR, LFNG, LGALS3BP, LGI2, LHX9, LIAT1, LIPC, LMNB1, LMNTD2, LOXL4, LPAR4, LPAR6, LPXN, LRFN5, LRIG3, LRPAP1, LRRC15, LRRC32, LRRC8B, LRRN1, LRRN4CL, LSAMP, LXN, LY6E, LY6K, LY75-CD302, LYPD1, MAF, MALL, MAMDC2, MAN1C1, MAOA, MAOB, MAP1LC3C, MAP2, MAP6, MAP7, MAP7D3, MARK1, MCAM, MCM10, MDK, MEOX2, MEST, MFAP2, MINDY4, MKX, MLPH, MMP17, MOCOS, MPP7, MSRA, MSX2, MT1B, MT1E, MT1X, MT2A, MYBL2, MYCL, MYH10, MYO3B, MYZAP, NAALAD2, NALF1, NAP1L2, NBL1, NCALD, NCAM1, NCAM2, NCKAP5, NDFIP2, NDNF, NFASC, NFE2L3, NFIB, NFYB, NHERF1, NIBAN1, NID1, NID2, NINJ1, NIPAL2, NLGN4X, NOVA1, NOX4, NPC2, NPIPA2, NPIPA3, NPIPA5, NPIPA7, NPIPA8, NPIPB3, NPNT, NPTX1, NPW, NR2F1, NR4A3, NREP, NRG1, NRN1, NRXN2, NRXN3, NTN1, NTRK2, NTRK3, NUSAP1, NUTM2A, NUTM2B, NXPH3, NXPH4, OCIAD2, OCLN, ODAD2, OGN, OLFM4, OLFML3, OLR1, OMD, OSBPL10, OSBPL6, P2RY6, P4HA2, PABPC4L, PAGR1, PALLD, PALM, PALMD, PAM, PAPPA, PARP8, PATJ, PBXIP1, PCDH10, PCDH7, PCDHA3, PCSK5, PDE11A, PDE3A, PDE8B, PDGFD, PEG10, PEG3, PENK, PGGHG, PHF10, PHKA1, PHTF2, PI16, PIEZO2, PIR, PITX1, PKDCC, PKIA, PLA2G4A, PLAT, PLCB4, PLCD3, PLCE1, PLCG2, PLEKHA6, PLEKHG4B, PLPP7, PLXNA2, PLXNA4, PLXNB3, PLXNC1, PMEPA1, PNMA2, PNMA8A, PNMA8B, PODXL, POLR1G, POLR3H, POSTN, POU2F2, PPARG, PPP1R9A, PPP4R4, PRAG1, PRDM6, PRELP, PREX1, PREX2, PRH1, PRKAR2B, PROK1, PRSS35, PRUNE2, PSD, PSG1, PSG11, PSG4, PSG6, PSG8, PSMA1, PTH1R, PTK2B, PTN, PTPRN, PTX3, PWP2, RAB11FIP1, RAB11FIP2, RAB27B, RAB38, RAB43, RAD54L, RAI2, RARB, RARRES1, RARRES2, RASA4, RASA4B, RASGRF2, RASGRP1, RBM47, RFLNA, RGCC, RGPD1, RGPD2, RGS11, RGS7BP, RHBDF2, RHOBTB3, RHOJ, RHOU, RILP, RIMBP3C, RNASET2, RNF103-CHMP3, RNF144A, RNF144B, RNF150, RNF152, RNF157, RNF175, ROBO1, ROBO2, ROR2, RPSA2, RRAD, RSPO1, RSPO2, RSPO4, RUBCNL, RUNX3, RXFP1, RYR2, S1PR1, SACK1H, SALL1, SAMD11, SAMD12, SAMD5, SBSPON, SCAMP5, SCARB1, SCN1A, SCN4B, SCN9A, SCUBE2, SDK1, SDK2, SELENBP1, SELENOP, SEMA3C, SEMA7A, SERINC2, SERPINE1, SESN3, SEZ6L2, SFRP1, SGIP1, SGK1, SH2D4A, SHC3, SHOX, SIK1, SIPA1L3, SIRAL2, SIX2, SLC10A6, SLC14A1, SLC16A4, SLC1A2, SLC22A17, SLC22A4, SLC24A3, SLC38A11, SLC40A1, SLC6A9, SLC7A11, SLC7A14, SLCO2A1, SLX1B, SMIM11, SMOC2, SMPDL3A, SMTN, SNCAIP, SNTG2, SOCS2, SOCS5, SORCS2, SOSTDC1, SPAG17, SPHKAP, SPRY1, SPRY4, SRGAP3, SRPX, SSC5D, SSTR1, ST8SIA2, STAC, STARD8, STEAP1, STEAP3, STEAP4, STMN2, STMN3, STOX2, STRA6, STS, STUM, STXBP2, STXBP6, SULF1, SUSD2, SYNE2, SYNJ2, SYNM, SYNPO, SYPL2, SYT1, SYT14, SYT7, SYTL2, SYTL5, TAFA3, TAGLN, TBC1D3I, TBX1, TBX15, TBX2, TBX4, TCF7L1, TCHH, TCN2, TEKT4, TENM2, TENT5B, TENT5C, TES, TGFB2, THNSL2, THSD7B, TIGD2, TIMP1, TIMP3, TJP2, TLR2, TLR4, TLR5, TM4SF20, TMED7-TICAM2, TMEM130, TMEM132B, TMEM171, TMEM176A, TMEM176B, TMEM204, TMEM255A, TMEM47, TMEM59L, TMTC1, TMTC2, TNC, TNFAIP2, TNFRSF10A, TNFRSF11B, TNFRSF19, TNFRSF25, TNFRSF6B, TNFSF12-TNFSF13, TNIK, TNNC1, TOP2A, TOR4A, TP53TG3D, TPCN1, TPD52, TPD52L1, TRAPPC3L, TRHDE, TRIM2, TRIM39-RPP21, TROAP, TRPC3, TRPC6, TRPV1, TRPV2, TSHZ2, TSLP, TSPAN11, TSPAN13, TSPAN18, TSPAN33, TTC21B, TUBB2B, TUBB3, TYMP, TYW1B, UACA, UCP2, UNC5B, UNC79, UPP1, URGCP-MRPS24, UVSSA, VANGL2, VAT1L, VCAN, VGLL3, VIT, VLDLR, WARS1, WEE1, WNT11, WNT16, WNT2B, WNT4, WNT9A, XG, ZBTB46, ZDHHC14, ZDHHC2, ZEB2, ZFHX4, ZIC1, ZIC4, ZMAT1, ZNF266, ZNF365, ZNF462, ZNF536, ZNF595, ZNF608, ZNF804A, ZNF860, ZNG1A, ZP3

Column: srep37637-s6.xls-A3F3-GeneSymbol
Caption: Supplementary Dataset 1
Genes (406): ABCA1, ABCA8, ABCC9, ABI3BP, ABRACL, ACKR4, ACOT1, ACTA2, ACTC1, ACTG2, ADAMTS12, ADAMTS15, ADIRF, ADORA2A, ADRA2A, AGAP5, AGTR1, AJAP1, AKAP12, AKAP6, ALDH1A1, ALX3, AMPH, ANK1, ANLN, ANXA8L1, AOX1, APBA2, APELA, APOD, APOE, APOL1, APOL3, APOLD1, AQP1, ARMC9, ARSL, AS3MT, ATF3, AURKA, B3GALT2, BAALC, BEGAIN, BIRC3, BMP4, C11orf87, C1QTNF3, C1QTNF6, C1orf115, C4B, CADPS2, CBLN3, CCDC85A, CCZ1B, CD24, CD79B, CDH6, CDKN1C, CDYL2, CENPF, CEP55, CES1, CFI, CHRDL1, CHRM2, CHST15, CLDN23, CLIC6, CLU, CNN1, CNTN4, COL11A1, COL21A1, COL26A1, COL4A1, COL4A5, CPE, CPM, CPXM2, CRACD, CRYBB2, CSMD1, CSPG4, CSRP1, CTAGE4, CTBS, CTHRC1, CX3CL1, CXCL1, CXCL14, CYP24A1, CYP26B1, CYP7B1, DAB1, DHRS3, DHX57, DLL1, DMD, DNAJC6, DOK6, DSP, DUSP15, EDNRB, EFEMP1, EGFL6, EIF5AL1, ELFN1, ELFN2, EPHA3, EPHA4, EPS8L1, ERAP2, EYA1, EYA2, F8A1, F8A3, FABP5, FAM131B, FAM162B, FBLN1, FCGBP, FGF13, FGF7, FGL2, FILIP1, FLG, FMO1, FMO4, FNDC1, FNDC10, FOSL1, GALNT15, GALNT16, GAP43, GATA6, GBP3, GDF7, GFRA1, GLIS1, GLT8D2, GNAO1, GPC3, GPC6, GPR68, GPX3, GRID1, GRK3, GSTM1, GSTM5, GSTT2B, GTF2H2, GXYLT2, H2AC19, H4C14, HAND2, HAPLN1, HAS2, HBA1, HGF, HIF3A, HLA-B, HLA-C, HLA-DPB1, HLA-F, HMCN1, HR, HSD17B2, HSD17B6, HSPB7, ICAM1, ID4, IGDCC4, IGF1, IGF2, IGFBP2, IGFBP5, IL13RA2, IL17RB, IL2RB, IL33, IL7R, IMPA2, INHBB, ISLR, ISY1-RAB43, ITGA11, ITGB3, ITIH5, JPH2, KCNH1, KCNH5, KCNIP3, KCNJ8, KCNK15, KCNK2, KCNMB4, KCNN3, KCTD12, KCTD20, KIF26A, KISS1, KRT19, KRT80, LANCL3, LGALS3BP, LGI2, LRP5, LRRC15, LRRC17, LRRC32, LRRN1, LSAMP, LY75, LY75-CD302, LYNX1, MAMDC2, MAOA, MAP1LC3C, MAP2, MAP7, MATN2, MATN3, MCTP2, MDGA1, MGP, MICA, MMP1, MMP11, MPPED2, MRAP2, MYBL1, MYH11, MYO3B, MYO7B, MYOCD, NAIP, NBPF11, NCAPG, NETO1, NFASC, NHSL3, NLGN4X, NOTCH1, NPNT, NPR3, NPTX1, NPTX2, NQO1, NRN1, NT5E, NTRK2, NUTM2A, NUTM2B, NUTM2E, OLFML1, OSBPL6, P2RX6, PAG1, PALM, PCOLCE2, PCSK6, PDCD1LG2, PDE1C, PDE5A, PDGFD, PDGFRL, PENK, PGGHG, PHKA1, PIEZO2, PITPNM3, PKD1L2, PNMA2, PNMA8A, POSTN, PPP1R1B, PREX2, PRIMA1, PRORP, PRSS3, PRSS35, PSG4, PSG5, PSMA1, PTK2B, PTPRD, PTX3, PYROXD2, RAB15, RAB38, RAB43, RABGAP1, RAP1GAP, RFLNA, RFX8, RGPD5, RGS11, RHPN1, RIPK4, RMI2, RNF144A, ROBO2, RPL41, RPS26, RSPO2, RUNX3, RYR2, S1PR1, SAMD5, SAPCD2, SBSPON, SCN4B, SCN9A, SDK1, SEL1L3, SEMA3F, SERF1A, SERINC2, SETD9, SFRP2, SGIP1, SHC3, SIK1, SIM1, SIRPB1, SLC2A5, SLC40A1, SLC7A5, SLX1A, SLX1B, SMIM11, SMN2, SOD3, SOSTDC1, SOX9, SPDYE1, SPESP1, SSTR1, ST20-MTHFS, ST7, STEAP3, STEAP4, STMN2, STMN3, STRA6, STX11, SULF1, SULF2, SULT1A4, SUSD5, SYT15, SYTL5, TBC1D3, TBC1D3C, TBC1D3E, TBC1D3L, TBX15, TBX2, TBX4, TCF21, TDRD9, TENM2, TENT5C, TFAP2C, TGFBI, THBS4, THSD4, TMED7-TICAM2, TMEM132B, TMEM176A, TMEM176B, TMEM191B, TMEM59L, TMT1A, TNFRSF19, TOX2, TPD52L1, TREX1, TRHDE, TRIM6-TRIM34, TRPV1, TRPV2, TSHZ1, TSHZ2, TSPAN18, TXLNB, TYMP, TYW1B, UBASH3B, UBL4B, ULBP1, ULK4, UPK3BL1, URGCP-MRPS24, USP44, VAT1L, WDR18, WFDC1, WNT2, XG, XRRA1, ZFP41, ZNF185, ZNF467, ZNF630, ZNF709

Column: srep37637-s6.xls-A3H3-GeneSymbol
Caption: Supplementary Dataset 1
Genes (1161): A2M, A4GALT, AADACL4, AARD, ABCA6, ABCA8, ABCC9, ABHD14A-ACY1, ABHD17C, ABHD4, ABTB2, ACAN, ACKR3, ACKR4, ACSL5, ACSS1, ACSS3, ACTA2, ACTC1, ACTG2, ACTN1, ACVR2A, ADA2, ADAM12, ADAM19, ADAM22, ADAM33, ADAMTS1, ADAMTS15, ADAMTS16, ADAMTS3, ADAMTS5, ADCY1, ADCY4, ADGRD1, ADH1B, ADM, ADM2, ADORA2B, ADRA1B, ADRA1D, ADRA2A, AGT, AGTR1, AKAP5, AKAP6, AKR1C1, AKR1C2, AKR1C3, ALDH1A1, ALDH1A3, ALDH1B1, ALDH5A1, ALPL, AMACR, AMOT, AMZ1, ANGPTL1, ANGPTL2, ANKRD29, ANKRD9, ANO1, ANO4, ANO8, ANOS1, ANXA8, AOX1, APBB2, APCDD1, APOB, APOC1, APOD, APOE, APOL1, APOL3, APOL4, AQP1, ARHGAP11B, ARHGAP26, ARHGAP31, ARHGAP45, ARHGAP6, ARHGDIB, ARHGEF16, ARHGEF28, ARHGEF3, ARID5A, ARRDC4, ART5, AS3MT, ASF1B, ASNS, ASPA, ASPM, ASPN, ASTN2, ATF3, ATP10A, ATP23, ATP8B3, ATP8B4, ATXN7L2, AURKB, B3GALT2, B4GALNT4, BACE2, BDH1, BEGAIN, BHLHE40, BIRC5, BMAL2, BMF, BMP4, BMP6, BMPR1B, BRINP1, BSN, BST1, BUB1B, C10orf105, C11orf52, C1QTNF2, C1QTNF3, C1QTNF6, C1R, C1S, C1orf21, C1orf226, C2, C3orf70, C3orf80, C5orf46, C8orf44-SGK3, CA11, CA13, CABYR, CACNA1G, CACNA2D3, CACNG7, CADM1, CADPS2, CALB2, CALD1, CAMK1D, CAMK2N1, CAPN6, CBR3, CBS, CCBE1, CCDC170, CCDC69, CCDC81, CCDC85A, CCL11, CCL2, CCN2, CCND2, CD79B, CDA, CDC42EP4, CDC45, CDC6, CDCA5, CDH18, CDH2, CDH3, CDH6, CDHR3, CDK1, CDK15, CDKN1A, CDKN1C, CDKN2B, CDKN2C, CDO1, CDON, CDYL2, CELSR1, CEMIP, CENPA, CES4A, CFB, CFD, CFI, CGB7, CGB8, CGNL1, CHDH, CHLSN, CHMP4A, CHPF, CHRDL1, CHRM2, CHRM5, CHRNA7, CHST15, CHST2, CILP, CIT, CKB, CLCNKB, CLDN11, CLDN23, CLEC2B, CLEC3B, CLIC6, CLMB, CLSPN, CMKLR1, CMTM4, CNN1, CNRIP1, CNTN1, CNTN3, COL10A1, COL14A1, COL21A1, COL4A1, COL8A2, COL9A2, COL9A3, COMP, CORO7-PAM16, COXFA4L3, CP, CPA4, CPE, CPEB2, CPN2, CPT1C, CPXM1, CPZ, CRACD, CREB3L2, CRISPLD2, CSF2RB, CSF3R, CSPG4, CSRP1, CST6, CTAGE8, CTSC, CXCL1, CXCL12, CXCL14, CXCL3, CXCL5, CXCL6, CXCL8, CYP24A1, CYP26B1, CYP27C1, CYYR1, DAB1, DACT1, DAPK2, DBNDD1, DCBLD1, DCLK1, DCLK2, DCN, DENND2C, DEPDC1, DEPTOR, DGKI, DHCR24, DHCR7, DHFR, DHRS11, DHRS3, DHX57, DIO2, DIRAS3, DKK1, DKK2, DLGAP5, DLK1, DLK2, DLL1, DMD, DMKN, DNAH5, DNAI3, DNAJC22, DNAJC6, DOK5, DOP1B, DPYD, DPYSL3, DRC11, DSP, DUSP1, DUSP2, DYNC1I1, E2F2, EBF1, EBF2, EBF3, EBI3, EDIL3, EFCAB13, EFCAB6, EFHD1, EFNB3, EFR3B, EGF, EGFL6, EGR1, EGR2, EID3, ELANE, ELN, ELOVL2, EMILIN3, ENC1, ENPEP, ENPP2, EOGT, EPG5, EPHA2, EPHA3, EPHA4, EPHB6, EPHX2, EPPK1, EPSTI1, ERN1, ESCO2, ESPL1, EXO1, EXPH5, EXTL1, EYA1, EYA2, FABP3, FADS2, FAM111B, FAM162B, FAM167B, FAM169A, FAM171A2, FAM174B, FAM184B, FANCI, FBLN1, FBLN2, FBLN7, FBN2, FBXL22, FBXO32, FDXR, FGD4, FGF1, FGF11, FGF13, FGF7, FGFR2, FHDC1, FICD, FILIP1L, FKBP4, FLG, FLNB, FLRT3, FLT3LG, FMNL1, FMO1, FMO4, FMOD, FN1, FNDC1, FNDC5, FOS, FOSB, FOXD1, FOXF2, FOXM1, FOXO6, FOXQ1, FRAS1, FRAT1, FRMD6, FRMPD3, FRMPD4, FRZB, FSTL3, FXYD1, FZD4, FZD8, GADD45A, GADD45B, GALNT12, GALNT14, GALNT18, GAS1, GAS6, GATA2, GBP1, GDF6, GDF7, GDPD5, GFRA1, GIPC3, GIPR, GJA5, GJB2, GLDN, GLUL, GNAO1, GNG7, GNPTAB, GOLGA8O, GPC2, GPC3, GPCPD1, GPER1, GPM6B, GPR162, GPR17, GPR37, GPR68, GPR75-ASB3, GPR78, GPRC5B, GPSM2, GPX3, GREM1, GRIA1, GRIN3B, GRIP1, GRIP2, GRK5, GRTP1, GSDMD, GSTA1, GSTM1, GSTM5, GSTT2B, GTSE1, GUCA1A, GUCY1A1, GUCY1A2, GUCY1B1, H2AC19, H2AC6, H2BC5, H4C11, HAND2, HAPLN1, HAPLN3, HAS2, HBEGF, HCFC1R1, HEXD, HGF, HHAT, HIF3A, HLA-DMA, HLA-DPB1, HLX, HMSD, HOXD8, HPSE2, HR, HRCT1, HRH1, HS3ST6, HSD17B2, HSD17B6, HSD17B8, HSPA4L, HSPB1, HSPB2, HSPB7, HTR1B, HTR2A, HTR2B, HTRA3, HYDIN, ICAM1, ICAM5, ID3, IER2, IFFO2, IFI44L, IFIT1, IFIT3, IFITM1, IFITM2, IGF1, IGF2, IGFBP2, IGFBP3, IGFBP4, IGFBP6, IGFBPL1, IGSF10, IL11, IL18R1, IL1B, IL1R1, IL27RA, IL2RB, IL32, IL4I1, IL6, IL6R, IL7R, INHBA, INHBB, INSIG1, INSRR, INSYN2A, INSYN2B, INTU, IRS1, ISG20, ISL2, ISLR, ISLR2, ITGA11, ITGA8, ITGB1BP2, ITGB3, ITGB6, ITGBL1, ITPRIPL1, IVNS1ABP, JCAD, JPH2, JUN, JUNB, JUND, KANK4, KAZALD1, KCNA4, KCNAB3, KCND1, KCNE4, KCNH1, KCNH5, KCNJ15, KCNJ6, KCNS2, KCTD20, KHDRBS3, KIAA1217, KIF18B, KIF20A, KIF26A, KIF26B, KIFC1, KISS1, KIT, KLF14, KLF15, KLF4, KLF7, KLHL13, KLHL27, KRT17, KRT19, KRT7, KRT80, L1CAM, LAMA1, LAMA2, LAMA3, LAMA5, LAMB1, LAMB3, LARGE1, LCP1, LDB2, LDB3, LDLR, LDLRAD4, LFNG, LGI2, LGR5, LIF, LIFR, LIMCH1, LIMK2, LIMS1, LMCD1, LMNB1, LOXL2, LOXL4, LPAR4, LPCAT2, LPXN, LRATD1, LRATD2, LRRC15, LRRC17, LRRC8B, LRRN1, LRRN3, LRRN4CL, LRRTM3, LSAMP, LTBP2, LTBP4, LTK, LUZP2, LY6K, LYNX1, MAF, MAGED4, MAGEL2, MALL, MAMDC2, MAMLD1, MAMSTR, MAN1A1, MAN1C1, MAP1LC3C, MAP2, MAP2K6, MAP3K7CL, MAPT, MARCKSL1, MARVELD3, MASP1, MATN2, MATN3, MBNL3, MCAM, MCM10, MCOLN2, MDFI, MDM2, MEOX1, MEST, MET, MFAP3L, MFSD6, MGAT3, MGAT5B, MICAL2, MICOS10-NBL1, MITF, MKX, MME, MMP24, MMP27, MMP9, MOB3B, MPPED2, MPST, MRAP2, MSC, MSX2, MT1E, MT1F, MT1G, MT1X, MT2A, MTHFR, MTHFS, MTSS1, MTUS1, MUC1, MX2, MYBL1, MYCL, MYH11, MYH2, MYH9, MYL3, MYLIP, MYO15A, MYO3B, MYO7B, MYOCD, MYORG, MYOZ1, NAALAD2, NALCN, NAV3, NBL1, NCAM1, NCAPH, NDC80, NDNF, NDUFA7, NECTIN4, NETO1, NFE2, NFYB, NGFR, NHSL1, NHSL2, NID1, NID2, NLGN4X, NOS1AP, NOTCH3, NOX4, NPIPA7, NPIPA8, NPNT, NPTX1, NPTX2, NQO1, NR2F1, NR4A3, NRG1, NRN1, NRP2, NRXN2, NRXN3, NTM, NTNG2, NTRK2, NUAK1, NUSAP1, NYAP1, NYNRIN, OAF, OBSCN, ODC1, OGN, OLFM2, OLFM4, OLFML1, OLFML2A, OPCML, OPRL1, OR2A42, ORC1, OSBPL10, OSBPL6, OSGIN1, OSR1, OSR2, OXTR, P2RX7, P4HA2, P4HA3, PADI2, PAG1, PALM, PALM2AKAP2, PAWR, PAX8, PBK, PC, PCBP3, PCDH10, PCDH19, PCDH7, PCDHA3, PCDHGA2, PCDHGA5, PCED1A, PCLO, PCOLCE, PCOLCE2, PCSK1N, PCSK9, PDCD1LG2, PDE1A, PDE1C, PDE4A, PDE4B, PDE4D, PDE5A, PDE7B, PDGFD, PDGFRA, PDGFRL, PDK4, PDLIM4, PDLIM5, PDPN, PEAR1, PENK, PFKP, PGBD5, PGM5, PHKA1, PHKG1, PHYHD1, PIANP, PIGY, PITX1, PKD1L2, PLA2R1, PLAAT3, PLAAT4, PLAC9, PLCB4, PLCL1, PLEKHA6, PLEKHA7, PLK3, PLN, PLOD2, PLP1, PLPP2, PLPP3, PLPP4, PLPPR3, PLSCR1, PLSCR4, PLTP, PLXDC1, PLXDC2, PLXNC1, PMEPA1, PNMA2, PNMA6A, PNMA8B, POLN, POLQ, POLR1G, POPDC3, POSTN, POU2F2, PPARG, PPARGC1A, PPDPF, PPFIA4, PPL, PPM1H, PPME1, PPP1R13L, PPP1R14A, PPP1R15A, PPP1R3C, PRAG1, PRC1, PRDM16, PRELP, PREX1, PRICKLE4, PRLR, PROS1, PRPS1, PRR5L, PRRG1, PRRG3, PRRT1, PRRT2, PRSS23, PRSS3, PRXL2A, PSAT1, PSD, PTGDS, PTGER2, PTGFR, PTGIS, PTGS2, PTH1R, PTN, PTPRB, PTPRE, PTPRQ, PTX3, PURG, QPRT, RAB38, RAC2, RAET1G, RAI2, RARRES2, RASA4, RASA4B, RASD1, RASGRP1, RASL10B, RASL11A, RASL12, RASSF5, RCAN2, REC8, RECQL4, RELB, RETREG1, REV3L, RFLNB, RFX8, RGMA, RGPD5, RGS14, RHBDF2, RHBDL3, RHOBTB3, RILPL2, RIPOR2, RIPOR3, RNASE4, RND2, RNF103-CHMP3, RNF144A, RNF175, ROGDI, RPL22L1, RPL41, RPSA2, RRM2, RSAD2, RSPO1, RSPO2, RSPO3, RSPO4, RTN4RL1, RTN4RL2, RUNX2, RUNX3, RYR2, S100A4, S1PR3, SAA1, SAA2, SALL2, SAP30, SAT1, SBSN, SCAMP5, SCD, SCML1, SCN4B, SCN5A, SDK2, SDSL, SEC11C, SEC14L5, SEC16B, SECTM1, SELENBP1, SELENOP, SEMA3B, SEMA3C, SEMA3F, SEMA4F, SEMA4G, SEMA6B, SEMA6D, SERINC2, SERP2, SERPINE1, SERPINF1, SERPING1, SERPINI1, SESN3, SETBP1, SETD9, SFMBT2, SFRP1, SFRP2, SFRP4, SGCD, SGIP1, SH2D5, SH3TC1, SHANK2, SHC2, SHC4, SHROOM3, SIK1, SKIL, SLC12A7, SLC16A4, SLC16A6, SLC16A9, SLC1A4, SLC1A7, SLC22A15, SLC22A23, SLC22A3, SLC22A4, SLC24A3, SLC25A23, SLC29A2, SLC2A12, SLC2A5, SLC30A1, SLC35E2B, SLC3A2, SLC40A1, SLC43A2, SLC44A2, SLC6A6, SLC6A9, SLC7A11, SLC7A5, SLC9A9, SLCO2A1, SLCO4A1, SLITRK6, SMAD6, SMCO3, SMIM11, SMIM43, SMOC2, SMPDL3A, SMYD3, SNED1, SNTB1, SNURF, SNX21, SNX30, SOCS2, SOCS3, SOD3, SORBS1, SORBS2, SOSTDC1, SOX12, SP6, SPAG5, SPATC1L, SPC25, SPECC1, SPHK1, SPIRE2, SPP1, SPRY1, SPRY2, SPTLC3, SRD5A2, SREBF1, SRPX, SSTR1, ST6GAL2, ST6GALNAC5, ST6GALNAC6, STAT4, STEAP4, STMN2, STMND1, STS, STUM, SUPT3H, SV2A, SVEP1, SYBU, SYNE3, SYNGR3, SYNM, SYT12, SYT16, SYTL5, TAFA2, TAGLN, TAT, TBC1D3C, TBX2, TBX4, TCF19, TCIM, TDO2, TDRD12, TENM2, TENM3, TENT5C, TES, TESK2, TEX2, TEX29, TFPI, TFPI2, TGFB2, TGFBI, TGFBR3, TGM2, THNSL1, THNSL2, THSD7B, TIAM1, TIMP4, TIPARP, TLE1, TLL2, TM4SF20, TMC7, TMEM132B, TMEM229B, TMEM255A, TMEM26, TMEM35A, TMEM59L, TMEM91, TMT1A, TMTC1, TNFRSF10D, TNFRSF11B, TNFRSF1B, TNFRSF8, TNFSF12-TNFSF13, TNFSF13B, TNFSF18, TNFSF4, TNIP3, TNS1, TNS2, TNXB, TOP2A, TOX2, TP53I3, TPM1, TPM2, TPST2, TRABD2A, TRIM16, TRIM39-RPP21, TRIP13, TROAP, TRPV6, TSC22D3, TSHZ1, TSPAN2, TSPAN33, TTC9, TUFT1, TWIST2, TYMP, UBE2C, UBE2QL1, UCP2, ULBP2, ULK4, UPP1, USP44, VAMP4, VASH2, VAT1L, VCPKMT, VIT, VNN1, VSTM2L, VSTM4, VXN, WEE1, WNT11, WWC2, XPNPEP2, XYLT1, ZFHX2, ZFP36, ZFP36L2, ZNF185, ZNF367, ZNF423, ZNF433, ZNF44, ZNF441, ZNF442, ZNF467, ZNF525, ZNF536, ZNF608, ZNF714, ZNF844, ZNF883, ZNG1F, ZPLD1
